Paper: PMC12153128 (part 5 of 9)
Gene lists read by software from the paper's tables and supplementary files (Rummagene). Names were converted to human gene symbols, whatever the organism studied; row order is not kept.

Column: 10020_2025_1266_MOESM6_ESM.xlsx-cluster2-genes_no_LOC
Genes (233): PYGO2, TMOD3, HSPB1, MMRN2, TCN2, FAM43A, N4BP3, DPYSL3, TNFSF10, SWAP70, APOA1, HOPX, ITGA5, DHRS3, JMJD1C, GNG2, CLEC2B, EGFL7, ADGRL2, SSH2, PREX2, THSD1, ILDR2, COL15A1, USP46, SNAP23, JCAD, MYZAP, AFF3, EDNRB, TXNIP, CLEC1A, S1PR1, RGCC, TEK, GPIHBP1, EMCN, REEP3, TCF4, NREP, ETNK1, LAPTM5, RGS3, KIAA1217, MVB12A, CLIC2, ITM2B, CCDC85B, SMAGP, NOTCH1, ARMCX1, SPARC, LIFR, GGH, CLEC2D, KRT10, EPAS1, ELK4, FZD4, MEIS2, TBX3, CAVIN3, TACC1, NPDC1, ARHGEF3, VAT1, PPP2R5A, CDC42EP3, TMSB4X, RALGDS, MBNL2, GYPC, PALMD, CLIC1, RIPOR1, SCARB1, CALM1, ST8SIA4, HHEX, ACVRL1, RPS6KA3, BCL6B, MRTFB, TPM3, CREB5, GNAI2, AFAP1L1, RASGRP3, COTL1, PTPRM, PRKCH, PECAM1, MAGED2, ERG, KITLG, SULT1C4, ABCG2, QKI, SPTBN1, ROBO4, CLEC14A, STMN1, B2M, CTNNB1, YES1, RAMP2, THBD, SRGN, LPAR6, MAP3K11, SPARCL1, SCHIP1, CALCRL, HEG1, CAVIN2, FILIP1, STOM, MAP4K2, CYYR1, ITGA6, PLEKHG1, SLC2A3, TSPAN18, ECSCR, LMO2, HS2ST1, TJP1, KLF2, PALM2AKAP2, CTNND1, RASIP1, SEC14L1, TNNI2, CMTM3, ARAP3, SH3GLB1, ARHGEF15, SOX17, HSPA12B, COL18A1, CYB5R3, EFNA1, IFITM3, FSCN1, ATF7IP2, EHD4, CAV1, DTNBP1, EFR3A, VWA5A, PTPRB, ACSL4, YBX3, FLI1, PAM, MFNG, ARHGAP18, ETS1, FOXF1, RALB, CD34, FAM13C, USHBP1, GNG11, ITGA2, HDAC7, TAMALIN, SHE, CDC42EP1, PRDM1, TM4SF1, CAV2, AHR, GULP1, CDH5, ARHGAP29, KDR, GARRE1, ATP2B1, PCDH17, MEF2C, ELMO1, BAG5, ELK3, COL4A2, APP, DPP4, SEMA6A, SNRK, TM4SF18, FAM124B, RAPGEF5, PLK2, RNF38, ZEB1, ADGRL4, PLEKHA1, NCALD, DOCK9, PAK2, FAM110D, NEDD4L, FRYL, N4BP1, MYO6, ADGRF5, MDK, ECE1, PEA15, SAMD9, IFNGR1, TPST2, PDGFB, LXN, LUZP1, RDX, JUP, VIM, CLEC3B, H2AZ1, HPGD, SCARF1, COL4A1, CD36, CNN3, PLVAP, GASK1B, NRP1, LDB2, IFITM1, MSN, HES2, NCKAP5

Column: 10020_2025_1266_MOESM6_ESM.xlsx-cluster3-gene
Genes (101): ABI3BP, CD44, ETV1, ITGB1, LUZP2, FLRT2, ANTXR1, ZFPM2, ARGLU1, ITGA9, LPP, COL5A2, CNN3, ADGRG6, NFIA, VIM, COL4A1, SEMA5A, NET1, ENG, PDLIM3, SEMA3D, COL6A1, SEPTIN7, NR4A1, RERG, ZEB2, PCOLCE, FSTL1, TBX5, CALD1, COL12A1, SEMA3C, DCN, EDNRA, TMEM123, CDH11, NR2F1, CADM1, MAG, RIMKLB, TGFBR3, TAF1D, JUNB, CDH13, EVA1B, GPC4, GLIPR2, PLAC9, PID1, MAP2, TAGLN, ROBO2, ROBO1, NOTUM, HSP90AB1, SDC2, TBX3, SKIL, SPRY1, PDGFRA, ANTXR2, ARSB, CHN1, TBX4, TSPAN6, MXRA8, GPC6, MLLT3, COLEC11, TUSC3, LHFPL2, NDNF, PPIC, EDIL3, GPM6B, NES, THBS1, BGN, EFEMP1, CLDN11, DZIP1, RUNX1T1, TGFB2, GNB4, TMEM45A, MDK, EPB41L3, SERPINE2, LTBP2, TGFBI, LGALS1, WNT11, MFAP5, ACTA2, LRP4, APP, RBP1, ANXA6, F2R, IGF2

Column: 10020_2025_1266_MOESM6_ESM.xlsx-cluster3-genes_no_LOC
Genes (106): NFIA, TGFBR3, GLIPR2, NDNF, CDH11, SEMA3D, TSPAN6, TAGLN, LRP4, TUSC3, ARGLU1, NET1, EVA1B, BGN, DZIP1, TBX3, MLLT3, ACTA2, COL5A2, JUNB, COL6A1, PDLIM3, HMGB1, SERPINE2, ENG, LPP, PPIC, LY75, CNN3, ANTXR1, MAP2, NES, RUNX1T1, ITGA9, ARSB, CALD1, THBS1, ANTXR2, SEMA3C, COL12A1, ABI3BP, VIM, MDK, MFAP5, NR4A1, RBP1, GNB4, ZFPM2, RBFOX2, PDGFRA, EDIL3, EDNRA, PLAC9, MAG, CHN1, SPRY1, DST, SEPTIN7, MXRA8, GPC6, GPM6B, EFEMP1, COL4A1, SKIL, LGALS1, CLDN11, TGFBI, COLEC11, LUZP2, GPC4, DCN, TBX4, TBX5, CDH13, PCOLCE, LTBP2, EPB41L3, ROBO1, TMEM45A, TAF1D, HSP90AB1, ANXA6, NOTUM, SDC2, ADGRG6, RERG, CD44, RIMKLB, TMEM123, LHFPL2, ETV1, TGFB2, IGF2, ZEB2, NR2F1, WNT11, ITGB1, CADM1, PID1, F2R, FLRT2, APP, TUBA1A, FSTL1, SEMA5A, ROBO2

Column: 10020_2025_1266_MOESM6_ESM.xlsx-cluster4-gene
Genes (81): TIMP1, ACTA2, FAM162B, LAMA4, TLN1, FAM107B, ROCK1, WFDC1, DES, ITGB1, RGS5, BGN, PDE5A, CST3, NOTCH3, PLN, KCNJ8, GUCY1A1, COXFA4L2, LHFPL6, PEAK1, RGS7BP, SEMA5A, IL6R, PPP1R12A, PTEN, EIF1, COL6A1, MEST, MYL6, ARHGDIB, CALD1, CALM1, CCDC3, SLC25A3, PAG1, ARPC1A, TPM2, ANTXR1, RAMP1, FLNA, MEF2C, PKIG, SEPTIN7, SLC2A3, PPP1R14A, NCKAP5, SEPTIN4, AXL, MGP, RASL12, PEAR1, ACTN1, LIMS1, LGALS1, HEYL, ITGA1, NR2F1, GUCY1B1, MGST3, ARHGAP42, MYLK, APOE, MFGE8, IGFBP7, COL4A1, SDC2, TPM1, PMEPA1, TAGLN, RARRES2, CDH6, ISYNA1, CPE, ITIH5, PRKG1, MYH11, PCDH18, REM1, AFAP1L2, GJC1

Column: 10020_2025_1266_MOESM6_ESM.xlsx-cluster4-genes_no_LOC
Genes (85): ISYNA1, ACTN1, PPP1R12A, FLNA, PKIG, MEST, APOE, TIMP1, TPM1, RAMP1, RASL12, CST3, ACTA2, FAM107B, COXFA4L2, COX4I2, DES, ROCK1, SDC2, MEF2C, IL6R, LIMS1, SEPTIN4, GUCY1A1, COL4A2, ITGB1, CPE, ARHGDIB, PRKG1, KCNJ8, PMEPA1, MGST3, MYL6, TPM2, IGFBP7, MGP, PAG1, CALD1, WFDC1, CALM1, TAGLN, NOTCH3, PEAR1, PDE5A, PEAK1, CCDC3, TLN1, RGS5, ARHGAP42, BGN, NCKAP5, EIF1, PTEN, COL6A1, HEYL, AXL, SEMA5A, LGALS1, SLC2A3, MYLK, SLC25A3, PPP1R14A, ITIH5, PLN, MYH11, MAP3K20, AFAP1L2, FAM162B, GUCY1B1, LHFPL6, RGS7BP, NR2F1, GJC1, ARPC1A, ITGA1, MFGE8, PCDH18, SEPTIN7, LAMA4, CRIM1, COL4A1, RARRES2, ANTXR1, CDH6, REM1

Column: 10020_2025_1266_MOESM6_ESM.xlsx-cluster5-gene
Genes (147): KRT7, SELENOW, CAVIN2, PERP, NEBL, CLIC5, EDN3, KRT18, MYL6, CAV1, MGST1, CD9, ANXA1, PLEKHB1, PTPRF, PAWR, AOX1, ID4, BACE2, GSAP, SLC1A1, YBX1, FBP1, DMD, MYH14, SELENBP1, AQP5, CD24, RTKN2, EMP2, LIMCH1, TMEM238, BSG, PDPN, S100A11, ADM, WWC2, LRRFIP1, GAPDH, LGALS1, SEMA3B, APLP2, IRX1, CD59, VEGFA, TST, SPTBN1, COL4A3, VEPH1, LGMN, GLS, PPP1R9A, MATN4, PDZD2, MPZL2, GJA1, DSG2, TGFB2, TSPAN13, TPM1, ANKRD29, MBOAT1, ALCAM, MIF, WFDC2, WNK1, KRT8, FLRT3, EDIL3, SLC26A2, S100A10, CADM1, ID1, COL4A4, EPCAM, SPOCK2, GPM6A, ELOB, TACSTD2, PRSS22, ARHGAP28, AHNAK, LAMA5, PRSS35, TPM4, GLRX5, LTBP3, NPNT, LOXL3, MYO9A, CALM2, GPRC5A, NKX2-1, LAMA3, CGNL1, PRDX6, KLF5, ANXA3, MYOF, SLC25A36, TSTD1, CXADR, EPB41L5, ANXA2, NBEAL1, BCAM, AMOTL2, MACF1, CDH1, PRDX5, APBB2, SPINT2, LAMB3, ADAM10, SSR2, PHLDA1, SEMA6D, FZD2, PRSS23, RCN2, MFAP2, GSTT2B, AGER, PRSS8, AGRN, DTNA, EEF1A1, EZR, NECTIN3, GSTA1, CAV2, CCSER2, THBS1, SNX4, SEMA3E, TMEM165, DDX47, UTRN, LMO7, EPHX1, ARHGEF26, FBP2, PLCE1, BMP2, EPDR1, PTGR1, CLDN18

Column: 10020_2025_1266_MOESM6_ESM.xlsx-cluster5-genes_no_LOC
Genes (155): TMEM238, TST, BMP2, KRT8, TPM4, CD59, BSG, PRSS8, NKX2-1, SPTBN1, FLRT3, EPHX1, CADM1, ELOB, SEMA3B, NECTIN3, FBP1, KLF5, YBX1, SPOCK2, MYO9A, WFDC2, MFAP2, AQP5, EPDR1, POGLUT3, KRT19, WNK1, ANXA3, PRDX5, GLRX5, DTNA, TPM1, APLP2, BACE2, CGNL1, CDH1, UTRN, LGMN, LTBP3, GSTT2B, AGER, EMP2, CAV1, EEF1A1, KRT18, S100A11, EDIL3, GPRC5A, LGALS1, ANKRD29, RTKN2, BCAM, SEMA6D, PPP1R9A, PDPN, ARHGAP28, SSR2, FZD2, MATN4, GJA1, SULT1A1, ARHGEF26, CLIC5, SELENBP1, SLC1A1, WWC2, EPB41L5, SEMA3E, CLDN18, PRSS23, APBB2, NBEAL1, AOX1, MACF1, SLC44A2, THBS1, VEPH1, CAVIN2, DMD, MGST1, ADAM10, PRDX6, IDI1, S100A10, PTPRF, NEBL, LAMA5, IRX1, MPZL2, SLC25A36, EDN3, CAV2, MBOAT1, SNX4, LRRFIP1, CNN2, GLS, PERP, ADM, PRSS35, PRSS22, EPCAM, VEGFA, TGFB2, CXADR, LAMB3, PLEKHB1, TMT1A, AHNAK, TSTD1, ANXA1, ANXA2, LIMCH1, CD9, TMEM165, TSPAN13, CCSER2, PDZD2, COL4A3, LOXL3, LMO7, GPM6A, GSAP, LAMA3, GNAS, COL4A4, PHLDA1, ID1, NPNT, ALCAM, SELENOW, GAPDH, DDX47, FBP2, ID4, SLC26A2, CD24, AGRN, MIF, PTGR1, KRT7, PLCE1, GSTA1, AMOTL2, MYH14, MYOF, TACSTD2, EZR, MYL6, DSG2, CALM2, SPINT2, PAWR, RCN2

Column: 10020_2025_1266_MOESM6_ESM.xlsx-cluster6-gene
Genes (103): TACSTD2, LMNA, DMD, EMB, PRRG4, EHF, PRDX6, MAL2, CLDN10, ARID5B, ARG2, MUC1, MANF, TSPAN13, BMP3, PIGR, LTA4H, CTSC, SOX2, HERPUD1, YOD1, TSTD1, ELF3, S100A11, PDZK1IP1, CXADR, S100A2, EZR, KRT18, DSTN, CDH1, REL, KRT7, CLDN7, CD9, SCGB3A2, FMO2, LYPD1, ELAPOR1, NIBAN1, PERP, CD24, BTG1, CDO1, OSBPL3, TUFT1, ATP13A3, RAB32, FOXA1, ANXA1, SDC4, ALDH2, PPP1R3B, SERP1, PARD6B, OCLN, AVPI1, SFTPB, NEDD4L, CRISP3, MGST1, C3, BZW1, TNFRSF12A, CYSTM1, SAT1, GSTT2B, PTPN13, TFF3, ALCAM, ADGRG6, WFDC2, ATP6V1C2, SARAF, KRT8, HSPA5, PON3, SPINT2, VMO1, ANXA2, FXYD3, HSDL2, DSP, LGALS3, SRSF5, KLF5, IQGAP2, DDX5, EPCAM, SFTPD, CLDN4, LMO7, PLPP2, CFI, TSPAN1, GMNN, MME, EDN1, GSTA1, CCN1, PTGR1, GPRC5A, TST

Column: 10020_2025_1266_MOESM6_ESM.xlsx-cluster6-genes_no_LOC
Genes (110): ALDH2, ADGRG6, MUC1, HERPUD1, S100A11, PIGR, LMNA, C3, CD9, MGST1, EHF, CLDN10, S100A2, CDO1, CES1, GMNN, SFTPB, DSP, MAL2, GPRC5A, ELAPOR1, GSTA1, DDX5, SPINT2, EDN1, SOX2, BTG1, CD24, REL, EMB, ARID5B, HSDL2, PPP1R3B, DMD, NEDD4L, KRT18, HSPA5, TSTD1, LGALS9, CDH1, CYSTM1, CLU, SFTPD, EZR, LTA4H, MANF, KRT19, ATP13A3, OCLN, ARG2, BZW1, CRISP3, ATP6V1C2, LGALS3, SDC4, CTSC, CLDN4, ANXA2, TFF3, SRSF5, TMT1A, FXYD3, GSTT2B, KRT8, NIBAN1, KRT7, CXCL17, VMO1, SCGB3A2, PTPN13, TUFT1, PDZK1IP1, DSTN, WFDC2, RAB32, IQGAP2, PRDX6, TST, MME, PERP, FMO2, CLDN7, OSBPL3, CXADR, TSPAN13, PARD6B, SAT1, FOXA1, LMO7, KLF5, ALCAM, TSPAN1, TNFRSF12A, YOD1, TACSTD2, SCGB2A2, PRRG4, AVPI1, PTGR1, PLPP2, BMP3, SERP1, EPCAM, CCN1, CFI, LYPD1, ELF3, PON3, ANXA1, SARAF

Column: 10020_2025_1266_MOESM6_ESM.xlsx-cluster7-gene
Genes (115): COL3A1, P4HA2, RRBP1, PDGFRL, TFPI2, NUCB1, ANTXR1, KDELR3, GPX7, CD63, ELN, LUM, PI16, COL6A1, TCF21, KCTD12, PCOLCE, PMEPA1, FKBP10, FMOD, DLK1, CTSK, FBLN5, CST3, CERCAM, BGN, COL1A2, OAF, SPARC, DKK3, CAPN6, FSTL1, MGP, HTRA1, SFRP1, EMP3, COL16A1, LRRC17, FBN1, LOX, FBLN1, DAB2, NTRK2, IGSF10, PTN, GPC3, PRDX4, RCN1, CCDC80, NUPR1, LGALS1, COL6A2, MEST, FN1, PRRX1, ASPN, TXNDC5, PLPP1, PRRX2, RCN3, OLFML3, IL11RA, PI15, COL6A3, MAP1B, CPZ, MYOC, THY1, FKBP7, FKBP11, DCN, SERPING1, PDGFRA, COL1A1, LHFPL6, BICC1, RARRES2, GLIPR2, MXRA8, DPT, RABAC1, COL21A1, FNDC1, SERPINF1, FAM114A1, TIMP2, GSN, CPE, RBP4, VCAN, PLPP3, C1QTNF6, COL14A1, TIMP1, P3H4, GLT8D2, MFAP5, AKAP12, OGN, RNASE4, MFAP2, FAP, FCGRT, GDF10, ADAMTS2, PLAC9, PPIB, SERPINH1, COPZ2, COL5A2, KLF2, MMP23B, TENT5A, IGFBP6, ECM2

Column: 10020_2025_1266_MOESM6_ESM.xlsx-cluster7-genes_no_LOC
Genes (116): THY1, CPZ, TFPI2, COL3A1, LHFPL6, FKBP10, MGP, PI15, TIMP1, PRRX1, MYOC, RARRES2, FKBP11, SERPINF1, FN1, PLPP1, C1QTNF6, GDF10, SPARC, OLFML3, IL11RA, NTRK2, TENT5A, GSN, PI16, MMP23B, FSTL1, CST3, LRRC17, VCAN, NUCB1, ECM2, MAP1B, PPIB, COL6A2, KLF2, CD63, RCN1, COL6A1, C1R, RRBP1, ASPN, DLK1, FCGRT, DKK3, COL21A1, PRDX4, FMOD, DPT, PMEPA1, LGALS1, COL16A1, OGN, RABAC1, BGN, MFAP5, PDGFRA, P4HA2, MFAP2, FBN1, SERPINH1, SFRP1, COL5A2, PCOLCE, BICC1, RCN3, NUPR1, DAB2, MEST, TIMP2, EMP3, KCTD12, PLAC9, RNASE4, DCN, RBP4, HTRA1, COPZ2, LOX, CTSK, TCF21, IGFBP6, AKAP12, MXRA8, FAM114A1, FNDC1, PDGFRL, OAF, CAPN6, P3H4, FKBP7, CPE, PTN, PLPP3, PRRX2, ADAMTS2, FBLN5, FBLN1, COL1A2, COL14A1, GLT8D2, ELN, COL1A1, COL6A3, SERPING1, GLIPR2, CCDC80, GPC3, KDELR3, ANTXR1, TXNDC5, GPX7, CERCAM, FAP, LUM, IGSF10

Column: 10020_2025_1266_MOESM6_ESM.xlsx-cluster8-gene
Genes (89): TPM2, TGFBI, ADAMTS5, SBSPON, KCNMB1, ACTN1, KCNJ8, NET1, FHL1, SPARCL1, CKB, CRYAB, MMP11, MYOCD, DHRS3, GPM6B, RASL12, TMEM47, RIMS1, CLDN11, PPP1R14A, UQCRH, HHIP, PPP1R12A, TPM1, IRAG1, SCUBE1, TBX4, SERPINE2, SLC25A3, WFDC1, ID4, PLN, MYLK, MYLIP, FGF18, ID2, ACTG2, PRDM6, SOSTDC1, GREM1, COL14A1, ELN, COL6A1, ADGRG6, SH3PXD2A, SYNPO2, SKIL, NEXN, CALD1, EDNRA, ABI3BP, FLRT2, ACTA2, LTBP1, DCN, CNN1, IGF2, SH3BGR, TAGLN, WNT2, PGM5, FOS, FLNA, MYL6, DSTN, SYNE1, IGFBP5, TGFBR3, FILIP1L, LPP, ITGA9, NOTUM, DES, PDLIM3, JAZF1, ABCC9, SEMA3C, PDLIM7, ANTXR1, MGST3, GPC6, NFIA, PAWR, SLMAP, MAP1B, CCN1, MYH11, SDC2

Column: 10020_2025_1266_MOESM6_ESM.xlsx-cluster8-genes_no_LOC
Genes (92): JAZF1, DES, LPP, MGST3, WNT2, ABI3BP, CNN1, GPM6B, FLNA, SYNE1, TGFBR3, TGFBI, PRDM6, FLRT2, SBSPON, PAWR, TBX4, DSTN, SPARCL1, DST, IGFBP5, SLMAP, UQCRH, MAP1B, PALLD, PGM5, ID2, PPP1R14A, SH3PXD2A, RASL12, MYOCD, RIMS1, IRAG1, TAGLN, GREM1, SERPINE2, PLN, COL14A1, ANTXR1, ACTN1, TPM1, MMP11, MYH11, FILIP1L, CCN1, ABCC9, KCNMB1, NEXN, ACTG2, TMEM47, FGF18, SDC2, SOSTDC1, EDNRA, ID4, DCN, MYLIP, MYL6, CRYAB, IGF2, CALD1, ACTA2, SLC25A3, SCUBE1, FOS, ADGRG6, SH3BGR, MYLK, ADAMTS5, SYNPO2, ELN, TPM2, LTBP1, CKB, RBFOX2, COL6A1, DHRS3, FHL1, HHIP, NOTUM, GPC6, PDLIM7, NFIA, PPP1R12A, ITGA9, SKIL, WFDC1, PDLIM3, NET1, KCNJ8, CLDN11, SEMA3C

Column: 10020_2025_1266_MOESM6_ESM.xlsx-cluster9-gene
Genes (26): IFRD2, EPB41, ALAS2, R3HDM4, TRIM10, XPO7, SLC25A39, CCRL2, EPB42, TENT5C, CDKN2D, GABARAPL2, BPGM, DUSP26, PRXL2A, TMCC2, GPX1, FXYD3, BLVRB, CHAC2, HMBS, UBE2C, MARCHF2, HBM, AHSP, NFE2

Column: 10020_2025_1266_MOESM6_ESM.xlsx-cluster9-genes_no_LOC
Genes (30): CDKN2D, CHAC2, GABARAPL2, ISCA1, XPO7, TRIM10, HBA1, NFE2, GPX1, CA2, EPB41, HBM, HMBS, CCRL2, UBE2C, IFRD2, AHSP, MARCHF2, TMCC2, BLVRB, FXYD3, TENT5C, PRXL2A, BPGM, SLC25A39, R3HDM4, EPB42, ALAS2, ATP5IF1, DUSP26

Column: 10020_2025_1266_MOESM6_ESM.xlsx-cluster10-gene
Genes (130): SRSF5, FMOD, EEF1B2, THBS1, COL16A1, UQCRH, SSR4, KLF4, SELENOS, NR4A3, GLT8D2, CCN2, GPC3, EMP3, KIF21A, NRK, FRZB, RCN1, EIF5, VIT, PMP22, AMD1, COL2A1, IER3, RBM3, CKAP4, MGP, CDKN1A, DLK1, MEST, ID1, C1QTNF3, CHAD, COL27A1, ENPP1, CCND2, TXN, HSPA5, TPT1, FBLN7, DYRK3, ACAN, MLF1, HAPLN1, COL11A1, SMOC2, CRISPLD1, BGN, SCIN, TSPAN6, TIMP1, ENHO, SEC61B, FGFR1, MFAP2, S100B, EIF1, KDELR3, IGF2, COL9A2, LUM, CEBPG, YPEL2, NR4A1, SRPX2, CAPN6, HERPUD1, PLAC9, ODC1, LMNA, COL9A3, NFATC2, LMCD1, PRRX1, SERPINH1, MIA, RCAN1, MATN4, GDF10, CTHRC1, IQCN, OGN, LDHA, PLOD2, CTSK, ISM1, TXNDC5, PRDX4, COL8A1, COL12A1, SPARC, RBP4, NR4A2, EDIL3, STK26, TGFBI, P4HA1, H3-3B, DCN, PRRX2, SOX6, PPIB, MYOC, CNMD, DSTN, ATF4, TNFRSF12A, BTG1, CPZ, PTN, SERTAD1, MXRA8, KDELR2, IFRD1, COL14A1, METRNL, COPZ2, COL11A2, EMP1, EEF2, RRBP1, WWP2, NUCB1, DDIT3, VIM, SOX9, MMP16, KLF2, ZFAND5, CYTL1

Column: 10020_2025_1266_MOESM6_ESM.xlsx-cluster10-genes_no_LOC
Genes (139): CTSK, UQCRH, EMP1, CYTL1, SRSF5, CAPN6, TUBB4B, NFATC2, GDF10, OGN, STK26, ENPP1, EIF1, ID1, FBLN7, CCND2, KIF21A, FRZB, COL11A1, RPL14, GPC3, LMCD1, HSPA5, VIT, COL8A1, SERPINH1, SPARC, TXNDC5, SELENOS, LMNA, TXN, RBP4, HAPLN1, RBM3, MFAP2, PMP22, MMP16, CLU, KDELR3, EMP3, ISM1, DCN, PLOD2, VIM, COL2A1, ANXA8, MEST, SEC61G, SOX6, TSPAN6, DYRK3, MIA, FGFR1, MATN4, AMD1, SOX9, ZFAND5, IQCN, MXRA8, TIMP1, IER3, RRBP1, KLF4, GLT8D2, CKAP4, ATF4, RCAN1, EDIL3, P4HA1, SCIN, NUCB1, IGF2, LDHA, S100B, CDKN1A, CPZ, HERPUD1, CEBPG, PPIB, KLF2, SERTAD1, CHAD, METRNL, NR4A1, COL11A2, ODC1, PLAC9, WWP2, H3-3B, MLF1, PRDX4, MGP, ENHO, TNFRSF12A, DLK1, YPEL2, DDIT3, BTG1, NR4A3, DSTN, GNG2, IFRD1, LUM, COL27A1, SRPX2, KDELR2, COL9A3, TUBB2A, PTN, ACAN, THBS1, COL12A1, COL14A1, COL9A2, SSR4, SELENOK, NRK, CTHRC1, FMOD, COPZ2, RCN1, C1QTNF3, COL16A1, CCN2, CNMD, EEF2, TPT1, MYOC, PRRX2, SMOC2, SEC61B, BGN, EEF1B2, NR4A2, PRRX1, TGFBI, EIF5, COL9A1, CRISPLD1

Column: 10020_2025_1266_MOESM6_ESM.xlsx-cluster11-gene
Genes (88): VMO1, CLEC2D, ACTG1, MGST1, LIMA1, ITGA6, BZW2, KRT7, DSTN, GMDS, DYRK3, ANXA1, COL17A1, DSP, KLF5, RUNX1, TNS4, STK17A, SOX2, S100A2, SOX9, MET, HERPUD1, PON3, KCNK1, PRRG4, HSPA5, TFF3, PTN, WFDC2, SDC4, GLUL, FOXA1, EHF, TACSTD2, ATF3, FHL2, CLDN4, BTG1, TXN, TSTD1, KRT15, SERPINB1, KRT18, KRT5, ITPKC, PALMD, VTCN1, TGIF1, EPCAM, SRSF5, CTSC, ARID5B, AQP4, EIF5, LMNA, BTG2, SLC1A5, PABPC1, UBC, CXADR, KIF5B, S100A14, FXYD3, KRT17, F3, SLC2A1, ATF4, PERP, MPZL2, S100A9, CD9, DDX5, ERRFI1, PRSS22, EZR, RAMP1, KRT8, ETS2, TNFRSF12A, PDLIM1, NIBAN1, PLPP2, AGR2, MYC, REL, ITGB4, CDH1

Column: 10020_2025_1266_MOESM6_ESM.xlsx-cluster11-genes_no_LOC
Genes (95): ITGB4, ANXA8, KRT8, SRSF5, GMDS, ACTG1, EHF, RAMP1, VTCN1, CXADR, CTSC, AGR2, COL17A1, CD9, KRT7, BTG1, SCGB2A2, NIBAN1, MYC, ATF4, SDC4, KRT18, RUNX1, MGST1, SLC1A5, PRRG4, ARID5B, ATF3, KRT5, DSTN, FHL2, F3, BZW2, FXYD3, KRT15, AQP4, TSTD1, CDH1, LMNA, SOX2, KCNK1, EZR, S100A9, GLUL, KLF5, TACSTD2, BTG2, HERPUD1, CLU, ERRFI1, TUBB2A, S100A14, EPCAM, LIMA1, ETS2, PTN, SERPINB1, KIF5B, STK17A, IRX2, ITPKC, TNS4, PERP, REL, FOXA1, KRT19, UBC, WFDC2, PON3, TGIF1, PALMD, DYRK3, ANXA1, PRSS22, S100A2, SOX9, PABPC1, VMO1, TNFRSF12A, PLPP2, PDLIM1, TFF3, DSP, CLDN4, CLEC2D, MET, TXN, FXYD6, KRT17, HSPA5, DDX5, SLC2A1, MPZL2, ITGA6, EIF5

Column: 10020_2025_1266_MOESM6_ESM.xlsx-cluster12-gene
Genes (192): BIN2, DDIT4, PPIF, OAZ1, SERPINB1, IL6R, LYN, CREM, ETV3, H3-3B, PIK3AP1, PTGER4, HCLS1, SOAT1, BIRC3, SOD2, TCIRG1, LIPA, NLRP3, SLC5A3, LAT2, COTL1, SPI1, PTPRE, PABPC1, CD37, FTH1, EIF1, BAZ1A, NFKBIA, ACTR3, HSPA5, FKBP5, TPM3, IRF8, PLEK, IFI30, ATP6AP2, EIF4A1, PMAIP1, ARPC1B, MAPKAPK2, NFKBID, ELMO1, RAB7A, ELOVL5, MAPK6, PTPN18, BASP1, CLEC4A, TYROBP, GMFG, GPX1, FNBP1, MAT2A, CSRNP1, LAPTM5, CD53, CYRIB, APBB1IP, LCP2, ARHGDIB, NRROS, RIOK3, ATP6V1F, IL1RN, PARVG, NCKAP1L, IRAK2, HERPUD1, NAAA, PSAP, ARPC2, JPT1, CDKN1A, LST1, CTSS, PRDM1, DUSP5, ZFAND5, ARPC3, DUSP2, PTPN6, RAC2, C1QA, CXCL16, FCER1G, PSMB9, PLBD1, METRNL, CORO1A, CYBB, BTG1, CKB, TNFSF9, KCTD12, HSP90AA1, CTSB, SGK1, FNIP1, AIF1, NFKBIZ, PSTPIP1, TNFAIP8, IFI16, NFKB1, PTPRC, NR4A3, SAT1, MAP3K2, IFRD1, CD68, CXCL8, SDCBP, PKIB, FYB1, CD83, C1QB, FCGR3A, TNFAIP3, CMTM7, CD86, EMILIN2, CXCR4, HMOX1, C1QC, CD74, REL, EIF5, EFHD2, ATP6V1E1, PDE4B, GPR183, CTSC, TNFRSF1B, NIBAN1, RASGEF1B, MAP2K3, TLR2, RGS1, STK10, TIPARP, ZC3H12C, CTSZ, PACSIN2, LCP1, CAPG, BCL2A1, CYTH1, RELB, CSF1R, C5AR1, RAP1B, B2M, ELF1, RAB32, HSPH1, GLUL, MAN2B1, MRC1, ADGRE5, FERMT3, UCP2, EDEM1, HSPD1, CFD, UGCG, SRSF5, SLC2A6, IL1A, CSTB, DENND4A, ODC1, RGS10, STX11, SRGN, PSMB8, PLAUR, TAGAP, SAMSN1, IL2RG, MCL1, NOCT, TNIP1, WAS, ANKRD12, MAPRE1, DOCK10, RHOG, MILR1, EMP3, DOCK2

Column: 10020_2025_1266_MOESM6_ESM.xlsx-cluster12-genes_no_LOC
Genes (201): MPEG1, HCLS1, CXCL8, TNFAIP8, FCGR3A, LYN, CKB, DDIT4, OAZ1, LAT2, CMTM7, AIF1, ATP6V1F, B2M, NFKBIA, C5AR1, BTG1, EIF1, SOD2, NIBAN1, EIF5, TCIRG1, PTPRE, MILR1, PPIF, ELMO1, SOAT1, ATP6AP2, PTGER4, NRROS, SDCBP, ODC1, GLUL, PABPC1, CCL3, ACTR3, IFRD1, FNBP1, C1QB, PLEK, NLRP3, SAT1, TLR2, IL1A, MAPKAPK2, CTSS, WAS, NFKB1, ADGRE5, PYCARD, ZC3H12C, RGS10, NAAA, ELF1, CXCL16, STK10, SRGN, MAT2A, CD83, FERMT3, CD37, FCER1G, STX11, NCKAP1L, UCP2, SERPINB1, PDE4B, MRC1, LIPA, REL, HSPD1, PRDM1, CFD, ARPC2, PTPN18, CD74, HSPH1, ELOVL5, BIRC3, MAP3K2, SRSF5, CXCR4, DUSP2, MAP2K3, BAZ1A, MCL1, TAGAP, TNIP1, PSTPIP1, C1QA, ZFAND5, CSTB, CD68, PACSIN2, IRF8, HLA-DMB, UGCG, ARPC1B, EIF4A1, ARPC3, FYB1, PLAUR, MAPK6, CSF1R, DENND4A, PSAP, IFI30, SLC2A6, CYBA, CLEC4A, TYROBP, GPX1, CYTH1, JPT1, NOCT, CTSB, CD53, CDKN1A, CD86, SAMSN1, ANKRD12, FTH1, CYBB, CYRIB, PIK3AP1, CTSC, CSRNP1, EDEM1, RAP1B, PSMB8, CREM, TIPARP, HSP90AA1, MAN2B1, HERPUD1, ATP6V1E1, HLA-DMA, PARVG, HSPA5, ETV3, RAC2, DOCK2, BIN2, LST1, TNFAIP3, SPI1, FKBP5, BCL2A1, ARHGDIB, RASSF5, TNFSF9, RELB, LAPTM5, DUSP5, CSF2RA, SLC5A3, DOCK10, C1QC, RGS1, PMAIP1, HMOX1, PLBD1, PTPRC, IL2RG, RASGEF1B, IRAK2, PKIB, EFHD2, KCTD12, EMP3, COTL1, LCP2, NFKBID, APBB1IP, CAPG, TNFRSF1B, H3-3B, NFKBIZ, SGK1, CTSZ, PTPN6, TPM3, IL6R, METRNL, RAB7A, RIOK3, FNIP1, IL1RN, PSMB9, IFI16, GPR183, GMFG, LCP1, CORO1A, CCL4, RAB32, MAPRE1, BASP1, RHOG, NR4A3, EMILIN2

Column: 10020_2025_1266_MOESM6_ESM.xlsx-cluster13-gene
Genes (374): SCARB1, CAV1, PECAM1, LMO2, DPP4, FAM110D, CDCA3, PCLAF, ARHGDIA, CENPK, PTTG1, PSMB9, CCNB2, POLA1, SSH2, RHOA, CLEC3B, RDX, HNRNPA3, ECSCR, KIF20A, ELK4, CDKN3, ELMO1, EHD4, DEK, CYYR1, CREB5, TNFSF10, PDGFB, PCNA, TM4SF1, ADGRL2, PLVAP, RACGAP1, HMMR, JUP, BAG3, DOCK9, PRDM1, PYGO2, CLEC14A, GARRE1, MBNL2, REEP3, PRDX1, NUSAP1, ARHGDIB, KIF5B, VAV3, SPTBN1, DPYSL3, SMC4, ROBO4, LAPTM5, CKAP5, ITGA5, NCALD, NCAPD3, ASPM, FZD4, ARMCX1, RASGRP3, HP1BP3, ATAD2, ARHGEF3, PRC1, TMPO, CD200, CCDC85B, HMGN2, DNMT1, SCARF1, HDAC7, NUCKS1, NID1, H2AZ1, UBALD2, PTMA, TTC9, USHBP1, NRP1, SHE, WARS1, MAP1B, IFNGR1, HPGD, UBE2C, CDC20, MYO6, PTPN12, AKT3, LDB2, RIPOR1, ARHGAP18, VRK1, NCKAP5, KLF2, RANBP1, CIP2A, KIT, PEA15, FSCN1, SEC14L1, MPZL1, IFNAR1, PFN1, DTYMK, COL15A1, KIAA1217, FOXF1, CAVIN2, CENPW, KIF20B, CALM1, ETS1, ZFP91, JCAD, AP1S2, S1PR1, CIT, RPS6KA3, CARHSP1, BEND7, PLEKHG1, PSMA7, NUF2, MKI67, CD99, N4BP3, RAMP2, BIRC5, PLEKHA1, SNRPD1, AHR, TEK, ACVRL1, TTK, CLIC1, SPC24, LRRC8C, RAPGEF5, MEF2C, ADGRL4, TSPAN18, CNKSR3, CDKN2C, LBR, CORO2B, TUBB, ACSL4, MVB12A, GDPD3, ITPRIPL1, SMAGP, CAVIN3, HS2ST1, DIAPH3, DTNBP1, EZH2, CALM3, AFF3, KPNA2, PSMB10, KNL1, ITGA6, SYNE2, PTPRM, ERG, FAM43A, SPARC, SH3GLB1, THBD, YWHAB, MCM4, ABCG2, ACOT7, RALB, ARHGAP29, RGL1, EPAS1, MAPRE2, TPBG, EGFL7, TBX3, LIFR, PCDH17, NDC80, KRT10, KIFC1, MAP7D3, TM4SF18, SIPA1, CENPE, CBX5, PACSIN2, HTRA1, CLEC1A, FAM13C, CDH5, BCL6B, SNRK, ILDR2, ANP32E, UHRF1, RGCC, TPM3, B2M, BUB1B, KIF4A, GYPC, EVL, STMN1, CTNND1, KITLG, QKI, KIF23, MFNG, TACC1, MAD2L1, UACA, ITM2B, PPP2R5A, MYADM, CCDC34, FABP5, EMCN, NOTCH1, DLGAP5, SNRPB, LUZP1, IFI6, ITGA2, GNAI2, N4BP1, RNF38, UBE2S, COTL1, ARHGEF15, MRTFB, FLI1, LMNB1, DUT, TAPBP, IFITM3, HOPX, YES1, HOMER3, CNN3, RASIP1, KIF11, PLK2, ANLN, CLIC2, SMC1A, SEPTIN10, ECE1, CALCRL, TAMALIN, THSD1, MIS18BP1, KPNB1, FILIP1, CD1D, CCNA2, CLEC2D, NREP, CEP55, USP1, KNSTRN, TUBB6, HELLS, TGFB1, RALGDS, SEMA6A, RGS3, BRCA2, CKAP2, SCHIP1, HHEX, ECT2, MAOA, LXN, CENPF, RAC1, GPIHBP1, VIM, HECW2, TMEM88, SPARCL1, TCF19, CDC42EP1, SMC3, HEG1, CKS1B, TNNI2, TMCC3, UBE2T, AFAP1L1, BUB1, SUZ12, COL18A1, EFNA1, CAV2, SNAP23, ROCK2, CDC42EP3, JPT1, FBXO5, TIPE1, PTBP3, CD34, PRKCH, ZEB1, CENPL, GNG11, MND1, SOX17, BTBD7, MDK, GASK1B, CMTM3, DTL, TYMS, VWA5A, PAM, MSN, TPX2, KBTBD2, MEIS2, ST8SIA4, COL4A1, HMGB2, NXT1, ARAP3, MYZAP, KIF15, CDC25B, MAP3K11, KIF22, HSPA12B, SMAD1, KDR, TJP1, HMGB3, SMC2, TCF4, YWHAH, ADGRF5, PDE3B, GGH, MMRN2, CENPA, WEE1, PALMD, TPST2, CENPN, AURKB, ELK3, PTPRB, GFM1, CHD7, GULP1, NRM, CDK2AP1, HSPB1, RAD21, FAM124B, EDNRB, CLSPN, LPAR6, NCAPG, DEPDC1, TOP2A

Column: 10020_2025_1266_MOESM6_ESM.xlsx-cluster13-genes_no_LOC
Genes (394): RIPOR1, KIF22, CCDC85B, ADGRF5, ASPM, PFN1, UHRF1, TUBB, DNMT1, GNG2, SNAP23, SMAGP, GGH, PAM, SNRPB, LXN, CDKN2C, KPNA2, PCNA, MIS18BP1, SSH2, CALM1, H1-3, JCAD, FBXO5, DTNBP1, EHD4, SCARB1, PYGO2, SAMD9, SPC24, ANLN, RALGDS, CEP55, TCF19, VAV3, CKS2, TMEM88, TNNI2, KPNB1, UACA, HMGB3, NDC80, ACOT7, HNRNPA3, EMCN, NCAPD3, TM4SF1, RASIP1, KIF23, HOMER3, ACSL4, ECT2, PTPN12, PRKCH, RAD21, CD99, NCAPG, CORO2B, JPT1, CKAP2, PECAM1, SCARF1, PLEKHG1, LBR, KBTBD2, CLEC2D, TGFB1, N4BP1, CENPN, FSCN1, CMTM3, TTC9, FLI1, KLF2, TBX3, DEPDC1, ARHGAP29, APOA1, ARHGDIA, COL15A1, RNF38, KIF4A, THBD, THSD1, KRT10, CLEC1A, SMC3, CAVIN3, TPM3, ARHGDIB, SMC2, FZD4, NXT1, N4BP3, CREB5, MMRN2, HSPA12B, KIF15, ACVRL1, BRCA2, EPAS1, CLEC2B, YBX3, CD36, MYADM, GULP1, PTBP3, ANP32E, ST8SIA4, CNKSR3, ITGA6, PRDM1, EZH2, LRRC8C, TJP1, ARHGEF15, MCM4, MEF2C, LDB2, DEK, B2M, TUBA1C, CLEC3B, ADGRL2, MKI67, MYO6, COL4A1, SMAD1, TMPO, MBNL2, SEPTIN10, ITGA2, COTL1, CALM3, VRK1, GDPD3, RAC1, KNSTRN, HECW2, DLGAP5, AURKB, HSPB1, FABP5, CBX5, S1PR1, PSMB9, SUZ12, RGL1, PLEKHA1, POLA1, MAP3K11, TM4SF18, CKS1B, CDCA3, TUBB4B, EGFL7, BUB1, ARAP3, PALMD, SPARC, SCHIP1, RALB, CNN3, DUT, CDC25B, CCNB2, PPP2R5A, TNFSF10, CLIC2, MYZAP, RACGAP1, NCALD, CALCRL, NRP1, JUP, IFNAR1, MDK, SEMA6A, LMO2, ELMO1, TCF4, IFI6, PTPRB, BAG3, CAV1, HDAC7, PLVAP, LUZP1, REEP3, PSMB10, BCL6B, H2AZ1, ECSCR, RHOA, AFF3, STMN1, CD200, SNRK, VIM, ILDR2, LMNB1, WEE1, FAM13C, SMC4, TOP2A, KNL1, GYPC, ELK4, HEG1, COL18A1, ARHGAP18, HPGD, MAP1B, SKA2, PTTG1, ITPRIPL1, CLEC14A, WARS1, FAM110D, CENPW, ARHGEF3, DTYMK, RAPGEF5, NID1, CD34, AP1S2, DTL, ATAD2, IFITM3, RPS6KA3, MAP7D3, SPARCL1, NRM, ERG, DOCK9, FOXF1, HS2ST1, DIAPH3, PCDH17, HTRA1, CDKN3, VWA5A, MPZL1, BEND7, USP1, KIAA1217, SEC14L1, AHR, TSPAN18, HMGB1, PDGFB, MAOA, IFNGR1, PTPRM, HOPX, DPP4, KIF5B, EFNA1, BIRC5, ADGRL4, FILIP1, HMGB2, MAPRE2, CHD7, KIF11, MFNG, KIF20B, SOX17, ARMCX1, NREP, CTNND1, YWHAH, TPST2, RGS3, ABCG2, TPBG, LAPTM5, CAV2, RAMP2, PEA15, FAM124B, UBE2S, BUB1B, CYYR1, CAVIN2, EDNRB, CYB5R3, ZFP91, HELLS, PTMA, RDX, CENPA, CD1D, ITGA5, CENPF, TUBB6, GNAI2, MSN, NUF2, FAM43A, CCDC34, UBE2C, MND1, CIT, BTBD7, TMCC3, RGCC, KIT, TACC1, ITM2B, SYNE2, GPIHBP1, GNG11, KIF20A, KIFC1, CENPK, ZEB1, TPX2, H1-0, PRDX1, CARHSP1, MVB12A, RASGRP3, CDC42EP3, GARRE1, NUSAP1, ROCK2, SNRPD1, IFITM1, YWHAB, SMC1A, EVL, CLSPN, PLK2, PACSIN2, KDR, NUCKS1, PSMA7, PCLAF, MEIS2, HMGN2, TAPBP, USHBP1, KITLG, CENPL, PDE3B, ECE1, QKI, HP1BP3, YES1, UBE2T, CDH5, AFAP1L1, NCKAP5, TIPE1, DPYSL3, SH3GLB1, SPTBN1, TUBA1B, LPAR6, AKT3, HMMR, COL4A2, DPYSL2, MAGED2, TEK, H2AZ2, SHE, CCNA2, CIP2A, CENPE, CDC42EP1, TTK, SIPA1, CDC20, UBALD2, LIFR, ELK3, GFM1, PRC1, GASK1B, TYMS, ROBO4, CKAP5, CDK2AP1, RANBP1, NOTCH1, MAD2L1, MRTFB, ETS1, HHEX, CLIC1, TAMALIN

Column: 10020_2025_1266_MOESM6_ESM.xlsx-cluster14-gene
Genes (157): JPT1, SRSF3, SPC24, RAN, TYMS, HP1BP3, KIF4A, CIT, HMMR, HMGN2, PHGDH, ERH, CLSPN, RRM1, USP1, CHEK1, YBX1, DTYMK, KNL1, DLGAP5, RACGAP1, NDE1, BUB1B, UBE2S, AURKB, DNAJC9, CENPP, CENPW, PTN, STMN1, NCAPG, GMNN, CDCA2, SEPTIN10, CENPF, DNMT1, PTTG1, MXD3, MCM4, KIF22, CDCA8, ARHGEF39, ANP32E, DBF4, BUD23, HMGB2, ASPM, FTL, NUF2, RAD21, UBL4A, KIF2C, CNIH4, SAE1, ESCO2, BANF1, RHNO1, NRM, H2AZ1, AURKA, CCNA2, PRDX4, PCLAF, ASF1B, DIAPH3, DEK, SIVA1, CKAP2, ATAD2, CCNB2, CENPN, MKI67, NDC80, CMC2, SPC25, CCDC34, CDC25B, SMC4, NEK2, NUSAP1, RPA3, SMC1A, S100A11, CENPE, CDCA3, MIF, RFC4, TPX2, ANLN, PTMA, SMC3, KPNB1, CCNB1, PRDX1, RRM2, CENPA, CKAP2L, BUB1, UHRF1, BRCA1, ARHGAP11A, KNSTRN, UBE2T, MIS18BP1, CENPK, BUB3, LMNB1, ECT2, EZH2, CALM3, DEPDC1, MND1, DUT, SMC2, PLP2, CDKN3, CKS1B, PRC1, SHCBP1, FBXO5, TOP2A, RNASEH2C, RANBP1, SRSF7, PBK, NUCKS1, POLA1, MDH1, KIFC1, NNAT, TTK, CDKN2C, NASP, KIF20B, SGO2, PCNA, KIF11, LXN, HMGB3, NCAPD2, PIMREG, KIF20A, KIF15, MAD2L1, SNRPD1, TMPO, TUBB, CENPL, BIRC5, KIF23, CKAP5, ARL6IP1, NCAPD3, CBX5, CALM2, CDC20, UBE2C

Column: 10020_2025_1266_MOESM6_ESM.xlsx-cluster14-genes_no_LOC
Genes (173): SAE1, SHCBP1, CALM3, KIF15, MND1, CDKN3, JPT1, CENPW, RAN, CCNB1, KNL1, UBE2S, PTMA, ARHGEF39, H2BC1, KIFC1, FBXO5, NCAPD3, ESCO2, CDC20, TUBA1B, DEPDC1, SMC4, RRM1, KIF22, BRCA1, HMMR, HMGN2, BANF1, TTK, NDE1, SPC24, CKAP2, PRDX1, UBE2T, SPC25, SNRPD1, KIF2C, CCNA2, H1-3, LXN, CDKN2C, PHGDH, KNSTRN, CBX5, CHEK1, CENPF, KIF11, MXD3, PCNA, DEK, BUB1, CMC2, CCNB2, PRDX4, KIF23, CDCA8, BUB1B, BUD23, RAD21, BUB3, UBE2C, PBK, PRC1, PTTG1, SMC1A, CYB5B, NRM, NCAPD2, CNIH4, MIF, CENPL, ANLN, MIS18BP1, H1-5, SEPTIN10, UHRF1, USP1, SMC2, DUT, TPX2, TYMS, PLP2, DIAPH3, LMNB1, AURKB, KPNB1, ARHGAP11A, SKA2, NUSAP1, CKAP5, H2AZ1, KIF20A, SRSF3, ERH, H1-2, FTL, SMC3, PCLAF, ASPM, ANP32E, CENPP, CALM2, PIMREG, HP1BP3, SRSF7, TMPO, H1-4, NCAPG, MKI67, SGO2, S100A11, DNAJC9, CDC25B, DNMT1, NEK2, CCDC34, DTYMK, MDH1, PTN, ARL6IP1, TUBB4B, CIT, NASP, STMN1, ATAD2, AURKA, CENPK, RANBP1, UBL4A, CLSPN, HMGB2, POLA1, YBX1, RACGAP1, RRM2, DLGAP5, KIF4A, ASF1B, RNASEH2C, H1-10, MCM4, RPA3, TUBA1C, HMGB3, NUF2, CDCA3, NNAT, DBF4, TOP2A, EZH2, NUCKS1, CDCA2, ECT2, CENPN, H2AC20, SIVA1, BIRC5, CKS2, GMNN, MAD2L1, CENPA, CKS1B, CKAP2L, RFC4, HMGB1, KIF20B, TUBB, NDC80, H2AZ2, CENPE, RHNO1, H1-0

Column: 10020_2025_1266_MOESM6_ESM.xlsx-cluster15-gene
Genes (120): ARPC2, FNBP1, MT-ND3, SARAF, IL7R, CD37, GMFG, TNFAIP3, HSPA8, DNAJA4, GPBP1, CD3D, TNFRSF1B, KLF13, TAGAP, RAC2, SAMSN1, BCL2A1, LTB, PFN1, HSP90AB1, HSPD1, BIRC3, GIMAP1, CD3G, UBN1, PARVG, PLAC8, GPX1, RIPOR2, PDE3B, PMAIP1, REL, PNRC1, DNAJB6, DUSP2, SAT1, LCP1, PSMB8, CCT2, PABPC1, UBE2B, STK17B, PSMB9, SATB1, B2M, SLA, ARPC1B, RGS1, SEPTIN6, RACK1, IFI16, METRNL, GPR183, EIF3K, OAZ1, TUBA4A, ODC1, BTG1, HCST, IQCN, H3-3B, FKBP4, SRSF5, SRGN, LAPTM5, ETS1, EIF1, SSH2, ARHGDIB, NFKB1, EIF4A1, DDX5, AHSA1, ZC3H10, EZR, COTL1, SKAP1, CREM, DOCK10, PTPRCAP, PTPRC, PTPRE, COQ10B, NUDC, LCP2, CORO1A, MPC1, MAP1LC3A, GPSM3, SAP18, SUB1, HSPH1, UBB, IL2RG, ZC3HAV1, PSMG4, CXCR4, SLC2A3, TAP1, RGS2, CD3E, TPT1, CNOT6L, BACH2, CNBP, ELF1, TPM3, NR4A2, GPR171, LIMD2, LDHA, HSP90AA1, CD53, CD69, CACYBP, NUCLEOLIN, ANKRD12, FYB1, PSTPIP1
